Paper: PMC6333046
Gene lists read by software from the paper's tables and supplementary files (Rummagene). Names were converted to human gene symbols, whatever the organism studied; row order is not kept.

Column: pby007.nxml--Mutated_genes
Caption: revealed that its cause was also associated with different subsets of molecular heterogeneity (Table **2**)  Genomic heterogeneity in sub-types of breast-like cancer from the TCGA projectPIK3CATP53MAPK1MAP2K4AKT1PTENRB1
Genes (7): RB1, TP53, MAP2K4, PIK3CA, PTEN, AKT1, MAPK1
